Paper: PMC5655136 (part 1 of 3)
Gene lists read by software from the paper's tables and supplementary files (Rummagene). Names were converted to human gene symbols, whatever the organism studied; row order is not kept.

Column: elife-29702-supp2.xlsx-Fig_4B-List_Brummelkamp_out_of_18166_genes
Caption: et al., 2015; Wang et al., 2015 (Figure 4B and Figure 4—figure supplement 1B) (**Supplementary file 2**)  Gene lists used in this work
Genes (1727): OSBP, KIF14, CDK9, SF3B1, NELFA, RPL10A, MRPL10, DDX51, SPCS2, NGDN, RRP15, ERCC3, PSMD13, VPS13D, SON, NSF, POLA1, SRP14, NDUFAB1, MSL2, PHF23, MED22, PRPF18, LENG1, CENPC, NUP205, COPB2, TOP1, CNOT10, ILF3, UTP4, AMD1, ANLN, MIS18A, VBP1, UBE2I, ALDOA, GMNN, PRELID3B, EIF4B, SMG7, CDK12, PPP4C, SNW1, ARPC2, MCM2, BRF1, YBX1, STX5, RBM10, RBM39, RAD51B, ERAL1, ZNHIT1, PWP1, RRP12, NAT10, MZT1, ANAPC10, EEF1G, CEP295, STRAP, TUBA1B, DR1, RAD1, DAD1, DIDO1, GPATCH1, EIF2B5, ZC3H11A, RFT1, PDPK1, VPS51, RBM42, SRD5A3, CHMP4B, AIFM1, MFAP1, SYS1, DHX9, RPL13, FIP1L1, ORC4, COX7C, SPC25, ARCN1, TUT1, AK2, RNF4, RPL22L1, WNK1, GTF3C4, NSMCE1, SNRPB, WDHD1, WDR36, GABPB1, LRR1, PRMT5, NUP214, CHMP2A, CHAF1B, NMD3, FUBP1, GTF2F1, UTP18, PARN, DDX3X, ALG1, RPN1, RNF40, MED15, CTDP1, NEDD1, PGD, VARS1, LARS1, RFC1, TBCA, PLK4, RPL6, PSMF1, CTU2, ABCE1, GADD45GIP1, DCTN4, ZNF622, GPKOW, MRPS5, PFDN5, LAGE3, ZW10, TUFM, COG8, PPIE, NCAPD2, UQCC2, TRRAP, EIF4E, TUBGCP5, MAPK14, OXA1L, DDX56, YJU2B, COQ5, ACIN1, PRORP, ATP6V1A, ARMC7, TSLIG3B, HSD17B10, WDR82, FGFR1OP2, TPT1, PCID2, GBF1, FANCL, EMC7, MIS18BP1, UMPS, LAMTOR1, GPN3, CIAO3, SMC2, ISG20L2, RPL4, MCM6, VPS72, SLC25A26, ANAPC5, RBX1, ANKRD17, MTREX, TUBB, SLC39A10, INTS3, UBE2M, RPS27A, EIF2B3, PRPF4, TUBGCP6, NUTF2, MAGOH, XRCC3, NFS1, STMP1, CFDP1, SNU13, ARPC4, PSMB5, SNIP1, FTSJ3, MRPL18, HAUS7, BUD31, TBCB, ORC3, COG7, PSMB1, XPO1, SSU72, RMP64, ORC5, EZH2, RPL27, DYNC1H1, NAA20, PTPMT1, BCCIP, XRCC1, SREK1, C18orf21, EIF4G2, EXOSC1, RMI1, CHCHD4, RPF1, CENPN, FANCD2, GOLT1B, RPL23A, CEP85, EMC3, PPME1, DSN1, GTF3C5, SAE1, ZFR, PLK1, TAF1B, NMNAT1, CWC25, NSUN4, CFAP298, POLR3H, ZBTB2, RPS8, FARSA, ATP1A1, MATR3, COPS4, NUP58, POLG2, ACTR2, SHMT2, UBTF, DIS3, ABT1, CSDE1, COG1, RPE, U2AF2, EIF6, RPRD1B, MRPL17, HCFC1, COX5B, GATC, UTP25, BDP1, SEC63, IMPDH2, LENG9, CARS1, PRPF40A, RAD17, RBBP8, SCD, POLR3A, ATP5F1B, PSMC5, THAP12, POLA2, SHQ1, NOP14, SEC62, TAMM41, KRR1, GOSR2, GFM1, SINHCAF, MRPS24, RPL37A, NHLRC2, CDC26, PYROXD1, POLR2F, KIF18A, UTP14A, PCNA, RCC1, GTF2F2, LAMTOR2, EBNA1BP2, TTF1, PRPF38B, DNM1L, KPNB1, MRPS33, THOC1, DHFR, RPL38, NUP188, HAUS8, POLR1G, IMP4, RBM8A, MCM5, CSTF3, KPNA4, MRPS18B, BANF1, MED28, RPS9, BRD4, ZNF207, NVL, PPP2R3C, SEC13, NUP50, CLASRP, CHTF8, RRM1, POMP, POLR2D, SUGT1, WDR44, AAMP, ABCB7, GAB2, CEP44, PRP4K, RPL15, NUSAP1, WDR70, REV3L, BCS1L, PPP1R8, MRPS10, RBM25, WDR77, MFN2, PPP1R7, DTL, SYMPK, GNL3, MRPL50, RIOK1, DDB1, INO80C, TSLIG1, NUP93, CNOT3, EXOC4, RPS27, MED23, GTF2B, MRPL3, ATP13A1, MRPL34, TRAPPC8, SAMD4B, USP9X, RRP9, ATP2A2, DNAJC11, LETM1, RRM2, FBXO5, UBE2S, BLM, KNL1, TOMM70, SENP6, TECR, RFC2, RPL35, ECD, POLR1B, NOC4L, CUL2, ATAD5, YTHDC1, SRSF3, MED4, GINS3, ELP1, POLR3C, SNF8, PGK1, TRIT1, SGO1, RPL23, DHX15, AHCTF1, UBE2H, UBE2L3, PRMT1, RPLP0, HNRNPM, EIF5B, UQCRFS1, POLE, PHB1, POP4, MSL1, VEZT, PAM16, RTTN, SRCAP, BUB1, PSMG2, SMU1, PPAT, RPL39, HNRNPU, MED12, RPL13A, DDX49, ICE1, SF3A1, MTPAP, TRMT10C, PSTK, RFC4, CIAO2B, POLR3E, NRF1, PSMD7, NOP2, NUDC, CPSF3, EIF3M, GTF2A2, UROD, RPAIN, CSNK2B, RPS21, INO80, ZCRB1, CENPM, RAN, DDX6, ACTR6, SRBD1, MRPS27, NLE1, FAM32A, DYRK1A, TRIR, FNBP4, FUS, MRPL32, DIMT1, TMED2, MYBL2, KIF11, RPL41, NELFE, CDIN1, LENG8, MRPS14, TOMM20, BRIP1, RRN3, GTF2A1, CDC45, PSMG4, RPP40, RPL32, DDX55, RPS12, SRP9, TAF6L, DMAP1, CCT3, CFAP20, DDX21, SARS2, TTF2, DDX39B, WEE1, VPS25, RNGTT, CENPH, PDS5A, RBBP4, EAPP, MCM10, NUFIP1, CINP, MRPL45, CHERP, METTL16, PALB2, NOP53, FAM50A, CNOT11, PGGT1B, LRPPRC, GNL3L, YJU2, CEP350, NCBP2, USE1, GTPBP10, NOC3L, CCT8, GTF3C3, SDHA, RRP1, MAU2, POLD1, COASY, UTP11, NOL9, PGS1, TARS2, LRRFIP1, UBE4B, PSMG1, PPA1, ALG8, MRPS18C, MED18, SRSF11, LAS1L, FANCB, RPA2, FAF2, PSMB2, RFWD3, YY1, CDK1, CTNNBL1, FBL, RANBP2, RPL18, TADA2A, CCT2, RPIA, DCTN3, GNB1L, SPC24, TAF12, CTR9, ZC3H8, SBDS, PMF1, CHORDC1, RPS15A, MED29, ATP6V1E1, ESF1, TAF5, ECT2, PPIL1, MTG2, CAMLG, NCAPH, MRPL22, NCOA2, COA5, PET117, YEATS2, NOPCHAP1, NGRN, ZPR1, DDX46, ZFC3H1, WDR4, SMG6, ILF2, IGBP1, ATP5F1C, GAR1, TFB2M, ANAPC11, TARDBP, YRDC, FAM204A, TACC3, PSMC6, RBM48, BUD13, GUK1, NSRP1, EIF4G1, CDC42, PIK3R4, TRMT6, DNMT1, SEL1L, GTF2E1, MED13, GET1, CSTF2, DOHH, DNAJC2, TSR1, DCP2, CPAP, GINS2, YLPM1, SAP18, BCL2, EXOC1, GEMIN8, SOD2, SRPRA, PMM2, NRDE2, MED14, TUBD1, UBA52, DAP3, CCDC174, RPL11, SLBP, VCP, CHEK1, BORA, TIMM10, AATF, SDE2, MRPL4, PLRG1, DCAF7, ESS2, KGD4, ZMAT2, NUDT21, BET1, TRNAU1AP, ZMAT5, CCT4, ISCA1, HSCB, POLR3K, RPSA, SOD1, RBM33, BOD1L1, SLF2, RPS23, EIF2B2, TBCE, UBL5, TRAPPC11, MRPL23, SCO1, HBS1L, ZNHIT6, EIF3J, GEMIN5, RPL28, PUM1, BANP, E4F1, NAA15, PAXBP1, SMC4, PSMD14, CCDC47, SRP72, PPP1R10, RPF2, PSMC4, GPN2, CDC123, RPS7, EDC4, CCT7, VPS35, HEATR3, USP10, MRPL27, GAPDH, PAICS, ATR, ZCCHC9, TFB1M, FEN1, RAD51, EEF2, COX10, AHCY, SUPT16H, STRIP1, DNTTIP2, FH, ELP6, PMPCB, NOLC1, RBMX2, MRPS9, SRP68, MRPL9, GABPA, ACACA, WDR33, RBBP6, NKAP, SF1, YEATS4, FDXR, PDAP1, SCFD1, COPS2, HAUS6, MTHFD1, ATRIP, MCTS1, ATXN10, SMC3, YME1L1, MRPS7, SAP130, ORC6, HELQ, PTCD3, CHMP3, MTOR, RSL1D1, ZNF148, USP37, CAD, TAF6, ATP6V0C, RPS2, LSM6, METTL14, XRCC6, OIP5, ELP4, COX7B, LEO1, SNRPD3, ZC3H18, SF3B6, MAX, GET4, PHF5A, EIF2B1, CDC37, NOL6, ELP5, PRPF38A, CEP63, SKP1, GTF3A, SPCS3, AURKA, RAD51AP1, RPS3, PRELID1, BTAF1, DTYMK, UBE3D, FAU, CDC27, LAMTOR5, MRPL47, NUP43, G3BP2, MCL1, MRPL48, BECN1, CLP1, CRCP, CIT, IPO7, UQCRC1, DHX33, INCENP, EWSR1, PFDN2, ISY1, TOMM40, NAPA, NACA, MED20, TSG101, SRRT, ZBTB17, TRPM7, SSRP1, SLC7A6OS, NUS1, DPY30, CPSF6, TOP3A, COPS6, EMC4, VMA22, SAMM50, DARS1, UTP20, MED19, MIPEP, RNASEH2A, GRB2, NIPBL, TOP2A, SASS6, EXOSC7, RRP7A, COG5, NOL8, CDC23, COX6B1, EXOSC2, HEMK2, ATP6V0B, COX15, CLPB, TEFM, RFC5, PABPN1, RPS14, PPP2R2A, EXOSC9, KANSL1, NOP10, SACM1L, WARS1, MASTL, RPL3, ACTL6A, TOPBP1, VPS36, DUT, MED9, ATP5F1E, RPL14, CCAR1, GEMIN4, PSMB6, ASCC3, EXOSC5, BUB3, METTL1, COX17, PPP1R15B, ZMYND8, RPL7A, SCAMP4, NFYC, PCYT1A, RPS15, SHOC2, CIAO1, WDR18, TPR, TTK, COPG1, HAUS4, EHMT1, MED26, PDSS2, NPAT, RACGAP1, MRPS16, WDR59, PNISR, BCLAF1, TSR2, MRPS12, SMARCB1, MED10, SNRPF, PSMD6, MRPL11, HINFP, RPA1, RPL18A, ATP5PB, PSMD3, PABPC1, WDR43, RPL17, FARSB, PSMC1, HAUS5, PARS2, RPS13, RPL26, NAE1, SARNP, INTS12, XAB2, CENPW, RBM19, U2AF1, XRCC2, CSNK1A1, RBM28, FANCC, RANGAP1, NFYB, HNRNPK, RPS6KB1, MRPS30, RAC1, SUPT5H, NAF1, MED7, TAF1C, EIF3D, SNRNP48, MRPS31, PPWD1, ZBTB11, CDC16, MED8, EIF4A3, PAPOLG, SCAF11, TMEM41B, ATP6AP2, IK, PSMA5, APEX1, NSL1, FARS2, TRMT5, MRPS25, NOP9, INTS2, TIMM23, PNPT1, MRPL37, YARS1, PSMA2, PMPCA, ATP6V1F, RANBP3, ZC3H13, NUP54, ERCC4, WBP11, SF3B2, RPTOR, TCERG1, STX18, SEC16A, KARS1, CDCA5, PTTG1, OGT, RNMT, PRPF39, EIF1, TAF1D, SRSF10, NOP16, TMED10, PSMB3, MBNL1, TIMM9, DDX23, TRAIP, DDX24, SMC1A, UBE2T, USPL1, LSM3, GEMIN2, KRI1, ARPC3, MRPL12, UQCC1, ARMC8, POLR2B, SURF6, POLR1F, RPS26, PAFAH1B1, POLR2I, FIS1, RHOA, NOL7, TMEM167A, NDUFB4, MRPS23, ACTR8, WARS2, EIF4A2, DCPS, CAB39, LONP1, CCNF, POLR2C, CASC3, CCNA2, UXT, DNAJC8, OSGEP, GLE1, THOC5, TRAPPC3, PYM1, CLNS1A, UFD1, NEDD8, PRDM10, FLII, RNASEH2B, EIF1AX, ABCF1, GRWD1, DYNC1I2, PTAR1, TOMM22, PAF1, LIN54, UQCRC2, VMA12, RUVBL1, SRSF2, CTPS1, CEP97, NCAPG, VPS53, STEEP1, TMEM258, CRLS1, CYCS, CCNH, PPP1R2, ARL2, MCRS1, NUP107, IARS1, GMPS, INTS13, COPS8, POLR2L, ADSS2, SART3, ATIC, HSD17B12, WDR46, CTC1, NCOA1, MRPL49, PSMB4, PGM3, PSMD12, NIP7, DDX59, UBA1, PAK1IP1, NOL10, ANAPC1, ATRX, RPS24, LSG1, MCM3, TRUB2, PMVK, METAP2, MARCHF5, ALG14, TICRR, CCP110, XPO5, IDI1, GATB, B4GALT5, LSM5, BIRC5, DHDDS, SUDS3, DNAJC9, PPP2CA, QRSL1, MICOS10, RPRD2, COG3, PTMA, SPOUT1, NONO, RREB1, ZNF574, ACTR3, RAD50, DCTN5, POLD2, ENO1, SKA2, EIF3A, SNRNP200, MED1, ERH, MRPL39, FDX2, GINS1, CTDSPL2, DYNLRB1, ZC3H4, LSM4, ZBTB35, UTP15, GNL2, ATP6V1G1, MNAT1, BRCA1, ORC1, NAPG, SNAPC1, DDX47, AFG2A, PFDN6, RNPC3, SLMAP, EIF3B, PNO1, CEP57, TRA2B, STIL, SFSWAP, HSPA8, NUP88, RPUSD4, CENPA, TIMM22, RPS10, DHX38, RNPS1, COPB1, API5, CDIPT, LIN52, EFTUD2, CCDC59, RPS19, SUPT4H1, TMEM238, SERBP1, RPP38, DLST, INTS5, PPP6C, CMPK1, RBBP5, MRPL33, SMG5, SDAD1, RPL21, RPL19, SEH1L, BUB1B, IWS1, PIK3C3, TEX10, TMA16, YARS2, TIPRL, PCNP, CEP192, ZNF143, ATP5F1A, NFAT5, CHMP6, TIMM44, CHAF1A, CAPNS1, TXNL4A, POLR1C, BUD23, URB1, MRPL35, RTF1, COPZ1, ALG13, TRNT1, TP53RK, RPS29, HSPE1, EIF2B4, PRPF6, AKIRIN2, ACTR10, PFAS, PTPA, NDUFA9, TTC4, DNM2, NUBP2, COG2, SP1, VMP1, TNPO3, TXN, RRP36, FNTB, THOC7, PSMD8, APC, CTU1, ZRANB2, RBMX, SDHAF4, RPL34, MRTO4, MPDU1, MRPS17, ELL, PWP2, EIF2S3, ANAPC13, UPF1, CHTOP, RBM22, MED17, DNAJC19, HNRNPF, SNRPA1, TRAPPC1, MRPL51, SLIRP, NPLOC4, NOL11, RPL7L1, NUP155, BARD1, CREBBP, POLR2E, ADAT2, CDT1, AASDHPPT, DCTN2, NAA50, OGDH, RBM17, XRN1, WBP4, SNRNP40, TSEN2, GFER, MED13L, SART1, RAD23B, SPRTN, VPS52, TANGO6, PPP1CB, SYF2, HSPA14, GTPBP4, DDX52, DHX8, EXOC5, CAPZB, MED27, KAT8, NUDCD3, DENR, SRRD, NUP160, CEBPZ, HARS2, URB2, POLR2A, MIMS1, RPL37, LUC7L3, ZNHIT3, WDR55, DGCR8, LIAS, URI1, DARS2, COPA, RCL1, DDOST, PPIL2, TFIP11, THRAP3, ATP5MF, TCOF1, TADA1, AFG3L2, MRPL19, VPS33A, POLR1E, NOP58, RINT1, MVD, PDSS1, CCT5, CPSF2, TKT, MED6, EIF5A, RUVBL2, DDX10, ALYREF, NDC1, SMC6, CEP135, PPP1R11, FXN, SMARCE1, LTO1, PSMA3, DDX18, SNRNP35, PRPF8, SF3A2, DHX35, TIMELESS, SNAPC3, OGA, TFRC, YKT6, IPO11, RSRC2, NUBP1, MRPL38, KDM8, GON4L, UBA3, GTF3C6, RAPGEF6, HAUS2, METAP1, MRPS18A, SPDL1, RNF8, MALSU1, HNRNPC, SRSF7, HEATR1, SF3B3, CEBPD, FTSJ1, RPL29, ATP5PD, SKA3, ADAR, TUBG1, PDCD2, SNRPE, MCM7, PRPF3, SEPSECS, RPL5, SNRNP27, KANSL3, RIF1, IMMT, ELOB, MRPL44, TAF1, EXOSC10, RIOK2, PPAN, CDK7, SUPT6H, BRD8, PPA2, EXOC2, RPS18, CLSPN, RNF20, PSMD11, HTATSF1, PSMA1, COQ4, RBPJ, MRPS6, MED21, PSMD1, SMNDC1, TPX2, MRPL16, HUS1, TINF2, PRPF31, IPPK, SMC5, UBAP1, SUGP1, SDHD, UBA2, TPI1, POLD3, PFDN1, ZNF236, USP36, EED, MRPL2, NPM1, PES1, MRPS35, NAA10, ARGLU1, EIF3I, MRPL42, PSMA7, MED31, RPAP3, NUP85, SRSF1, WDR3, TSC22D2, KIN, MYBBP1A, GTF3C1, ZNF335, DDX20, SNRPG, UPF2, HNRNPA2B1, RAD51C, WDR20, PSMD4, COPE, DHX36, SNRNP70, BNIP1, MTG1, AFG2B, CCDC86, PPP2R1A, DDX27, POLR3B, MRPL21, INSIG1, RARS1, RABGGTB, RPS19BP1, UBR4, UTP6, GTF2H3, TBCD, HNRNPL, LDLR, COX11, CWC22, KCMF1, RPS4X, MCMBP, BPTF, TMX2, OPA1, NARS1, SRPRB, EIF2S1, CWF19L2, RACK1, EIF5, NOP56, CDC20, TUBGCP3, ELAC2, CCT6A, TUBE1, CNOT2, TFAM, WDR12, NDUFV2, COQ3, SNRPD2, U2SURP, VPS29, NFYA, CRNKL1, PSMC3, SLX4, WAPL, BCAS2, PREB, ATP6V1D, PCNT, ZZZ3, RPS11, KAT7, CDC40, TAF9, RPN2, ISCU, ANAPC15, PNN, RTEL1, TUBGCP4, MMS19, TIMM50, NOM1, COG4, SLC25A19, TARS1, ELP2, CEP43, MRPL20, MAT2A, MIS12, PTP4A1, PRC1, CENATAC, BMS1, NAA25, RPP14, EEF1A1, MPHOSPH6, CLASP2, RPL31, ETF1, CDC73, AARS1, RPS3A, PCF11, MRPS15, WDR5, ZRSR2, GGPS1, RPAP1, ADSL, CIAPIN1, SLC35B1, SKA1, DDX54, KANSL2, PDCD11, LIN9, RPLP2, SRP19, SMG1, RPLP1, PSMD2, ANAPC4, NUP153, TTC27, NELFB, COPS3, TAF13, NOB1, TSEN15, CNOT1, URM1, WDR25, BTF3, CTCF, LIG1, ATL2, TTC1, DCTN1, GPN1, MPHOSPH10, ORC2, SLC25A3, PA2G4, USP39, RSL24D1, TYMS, DDX19A, CUL1, UCHL5, RTF2, EEFSEC, TRAPPC4, PRPF19, FANCM, ANKLE2, RBM12, PGAM1, YAE1, WDR74, CSTF1, FDPS, NHP2, WAC, UQCRQ, CENPL, BRCA2, CEP55, MMS22L, MRPL52, RPL27A, CDC7, CKAP5, NIFK, GRPEL1, GTF2H1, ATP5MG, TCP1, POLR1A, RTCB, EXOSC8, HSPA5, NUF2, POLR3F, NOL12, DNAAF10, POLE2, HAUS3, SEC61A1, RPL24, AQR, HSPD1, WDR75, SDHC, HNRNPH1, NARS2, NUP98, SRRM1, LTV1, SFPQ, CLTC, EXOSC3, RPL22, FCF1, MDN1, SUMO2, MTERF4, SUPV3L1, DNAJA3, AP2S1, BCL2L1, DLD, GART, NSA2, ATP5PO, RARS2, GSPT1, CSE1L, EIF2S2, XRN2, HAUS1, MRPL40, IPO9, NDC80, SMARCA5, PPIL4, TAF8, USP5, CDC6, NSMCE4A, SPAG5, MRPL54, KIF4A, RPL12, LYRM4, HMGCS1, TTI1, EIF4A1, HARS1, MDC1, TSEN54, CCNK, C9orf78, NBAS, BRIX1, RPL9, LARS2, SNRPC, HMGCR, ALG11, EIF1AD, PDRG1, TRIAP1, LSM10, PDCL, SDHB, POP7, NAA38, FSAF1, ACO2, ATP6AP1, NUCLEOLIN, RPS16, SAP30BP, INTS7, RPS25, PRIM1, PSMB7, PRCC, RAE1, LSM2, SNRPA, DKC1, ZNF407, NUP133, CEP152, NAA30, SRF, DPH5, SSBP1, TRMT61A, RPP30, RTRAF, SUZ12, MRPL24, PPRC1, BYSL, ATP6V0D1, RPS6, HSPA9, EPRS1, SRFBP1, NUP42, INTS4, DBR1, ERCC2, RBM14, RFC3, MOB4, SLU7, YPEL5, LSM11, UVRAG, ALG2, HJURP, CDC5L, SRRM2, PCBP2, DONSON, SNRPD1, NCBP1, CALM2, HNRNPA1, METTL3, RNF168, SSB, SEC61B

Column: elife-29702-supp2.xlsx-Fig_4B-List_Sabatini_out_of_18166_genes
Caption: et al., 2015; Wang et al., 2015 (Figure 4B and Figure 4—figure supplement 1B) (**Supplementary file 2**)  Gene lists used in this work
Genes (1867): SMG8, GFPT1, DNAAF10, RPL35A, LSG1, MRPL4, GNL3, IKZF2, NCLN, DDX19A, FDPS, DNM2, LDB1, GALE, DLD, DDX51, PSMB2, CDC6, AASDHPPT, BRPF1, TP53TG3D, SYMPK, TUBGCP2, DPH5, RPL18A, POP7, CHCHD1, CTNNBL1, SNRPD2, EIF3I, ATRIP, FAF2, MRPS5, RNF4, RPL35, PRMT1, CPSF3, GTF2B, DDX46, WTAP, PDS5A, RPL36AL, SUPT20H, CPSF6, MRPS14, GMPS, XAB2, RARS1, TCP1, RAD54B, DOLPP1, NUDT4, LARS2, PRPF3, INCENP, NUFIP2, SMARCB1, LOXL1, METTL1, NUBP2, POLR2A, WDR43, NARS2, SMG5, C8orf33, MED11, FBXO5, MAD2L2, SDHAF1, FARS2, TIMELESS, PAPOLG, SPEN, SF3B2, RPL10, ERCC4, TTC1, NSL1, MED20, CDC45, MTO1, CCDC47, MYBL2, INTS15, CMTR1, WDR5, SMU1, PSMB1, GTF2F2, SPTLC2, SS18L2, CAND1, COX7C, SERF1A, POLR3A, RAB34, LAMTOR4, HTATSF1, TRMT61A, CDK9, EIF2B1, GLE1, CHAF1A, RUMY4, SNRNP25, WASHC5, STAT5B, TRRAP, DNAJA3, ANKDD1A, FANCC, CSNK1G1, SYS1, TOP3A, ZZZ3, SF3B3, PEX14, GADD45GIP1, HAUS3, CDC20, EIF5A, MNAT1, HSPA9, CITED2, DEXI, AHCY, PRORP, HUWE1, IL16, RUVBL1, FANCA, ALG11, INTS9, PDSS1, DPH6, UBA52, PPIE, TP53TG3C, CTPS1, RNASEH2C, PSMG1, CENPA, CCAR1, EIF3L, TBC1D3, LIMS3, RAD9A, NRDE2, ELP5, CCDC59, PRKAA1, EMC3, NCBP2, FNBP4, RPS11, VEZT, NELFB, PSMA5, STIL, SETD1A, BRF1, CDIN1, MGAT1, TRAPPC8, CRLS1, PI4KA, SEH1L, XYLT2, WDR77, ACO2, SNIP1, PSMD13, NCBP1, RPP14, NUP98, HNRNPL, NBAS, DHX30, MTHFD2, CENPC, MIX23, PFN1, CRNKL1, RPL26, VPS29, PSMG3, ATP2A2, WDR4, POLR3H, RPL27, F8A2, PDCD7, AAMP, PRPF38A, HEMK2, CDC73, MED15, MBTPS1, PSMA2, MTRF1L, CCT8, DNMT1, FAAP100, MED22, ATP6V1D, SNRPE, SHMT2, POLR2E, TUBG1, MOGS, DTL, ZAR1L, H3C14, TTI2, UPF2, GOSR2, RPS19, SGF29, LIPT1, NSUN4, TRPM7, PRCC, UBE2I, MICOS10, COQ5, TOMM22, OGT, SSRP1, INTS4, CFAP298, DPAGT1, GON4L, PARS2, CHTF8, MRPL46, TAF1C, BRF2, YAE1, RINT1, BRCA2, POT1, EXOSC1, GOLGA8O, PCNA, MRPS9, MPHOSPH10, RPS6, EIF1, HMGXB3, TTK, NDUFA13, PDCD2, SIAH1, TUBB8, RNF8, MTREX, SCO2, TNIP1, SUZ12, RBM8A, POLR3C, TRIM73, HSF1, ADAT3, ATP6V1C1, RPN2, LIAS, OGDH, TBC1D3C, GATB, CTCF, ADRM1, GPKOW, GSPT1, ERLIN2, AHCTF1, EIF3A, CNOT1, WASHC4, SNAPC2, MAN2C1, TARS1, TIMM10, LTO1, LAMTOR2, ATP6AP1, TBC1D3B, WEE1, UTP15, EXOC4, TFPT, TRIM28, XRCC3, MRPS18B, DONSON, MPI, POLE, RPS2, NAA25, RPL9, NOM1, RPS12, YTHDC1, MARS2, NDUFB6, PUF60, H2AB3, AGPS, ZNF830, ZMAT2, DHFR, CDC40, TADA1, LRPPRC, CLASRP, NAA15, WDR36, RAD1, H2AC13, TBCB, ZFP36L1, PGD, OTUD5, GCSH, PPP1R15B, CREBBP, KIN, NADK, TAF6, RPAIN, DDX56, ALG2, RPL6, RPS10, BRD9, ORC3, RAN, TEX10, KIF23, POLR1E, MED24, PHF5A, ANAPC4, GTF2H1, NAE1, SART1, NFS1, RNMT, PNPT1, PCF11, DROSHA, TRAPPC11, RTTN, MRPL23, PRMT5, GTF3C4, HECTD1, CDT1, ZBTB11, ZC3H18, CEP55, U2AF1, TSR1, EMC6, TRAF2, CCT5, H3C15, H2AX, TRIM74, NDOR1, CDC5L, UTP14A, DDX39A, MRPS35, ELP2, POLR1A, CEBPZ, WDR18, COQ2, LUC7L3, CIP2A, HMGCS1, TRA2B, NSMCE3, GAB2, DUT, TBL3, VPS16, PSMA7, UBL5, DCPS, COX4I1, MYH9, RPS28, SPATA31A5, RPAP2, PCBP1, PRKRIP1, POLE2, ANAPC15, RGPD5, INTS8, CCT3, YLPM1, SRRT, STOML2, RNF113A, SMARCD2, AFG2B, WDR70, RPP21, MRPL39, NDUFA2, RPS18, PSMB4, EPG5, TMEM209, ZMIZ1, OPA1, ATP6V1F, KRTAP10-9, SLC5A3, RPL11, TRIP13, ABHD11, MRPL57, RPS25, AP2S1, MCM5, THAP11, NDUFAF7, PSMA3, FBXW7, DHX33, KMT5A, TAF6L, ROMO1, RBM19, RPL18, PSMB7, TRIAP1, TUBB, NOP16, DARS1, SUPV3L1, UBE2L3, CHAF1B, POLR2D, NDUFAB1, USP10, SCO1, PPP1R10, MTIF2, RPL34, SOD1, SRRM2, TP53I13, ICE1, ZFP91, RPGRIP1, H2AB2, TCEA1, LSM11, ORC2, TUT1, LTV1, KNL1, COG8, COX20, SMNDC1, RABIF, ARMC7, RRP12, YBEY, EMC1, YJU2B, DNAJA4, MCM2, POLR1G, EXOSC5, PAK1IP1, TFB2M, EXOSC3, WDR33, DCTN1, FH, SCAF1, USP8, RFC5, TSEN54, E2F3, RUVBL2, TYRO3, SEC63, NUP107, UBE2S, STAG3, NUP133, CCT7, TBCA, H4C15, NOL9, TANGO6, AURKAIP1, SLC20A1, GPN2, ARIH1, RHEB, VPS13D, RPS15A, INTS5, AMD1, SNF8, PCYT1A, MAGED4, POLA1, PKM, AQR, SRSF3, PPP4C, TSEN2, MED21, TRMT10C, SDHD, TLE3, DDX24, POLD2, ARL2, POLR2L, PCID2, QRICH1, ELP6, MRPL16, RBMX, SART3, BCR, RPS3A, EIF2S1, SKIC8, NOSIP, SRPRB, RPS5, RPL32, XAGE1A, XRCC6, BIRC2, PPP2R3C, CYB5B, RRP7A, ORC1, NUCLEOLIN, NLE1, RPP30, CENPI, ZNF622, IBA57, GEMIN2, MCL1, VPS4A, MRPL19, RPL37, UBL7, PDE1B, CSTF1, COPS6, SMN2, RFC3, RPL10A, RAD21, MTERF4, RBBP6, NDUFA11, SNAPC1, NSMCE2, SDAD1, EIF2B5, SKA1, CHMP2A, RANBP1, SDE2, IWS1, USP14, NOP58, FASN, SKIC3, DYNC1LI1, RPTOR, IRF2BP2, NDUFAF8, UTP4, RBM39, PWP1, TYMS, ZNHIT6, RAF1, MCM7, UPF1, PGS1, FTSJ3, CSTF3, GINS2, SON, PSMD12, TRMT112, CDK2, ELP3, GTF3C3, YRDC, ACLY, NAA30, NOP9, CHEK1, HNRNPH3, TIMM44, WDR75, RSL24D1, IL9R, SUGP1, RNF40, PEX7, POLR2G, MFAP1, GTF3C1, RPL7L1, WHAMM, PGGT1B, TIMMDC1, SCYL1, COX17, NUP54, MAT2A, RPL12, EIF4A3, SNAPC4, PRR13, AIFM1, HAUS1, RAD23B, SPTSSA, DDX52, MFN2, ZNF407, TERF2, WNK1, CHMP6, PNN, VCP, EIF3B, SNRPD1, ACTG2, USP39, RPLP1, GRB2, HK2, POLR2C, COPS3, SRBD1, TP53RK, HARS2, SUPT7L, PPP1CB, GTF3A, RANGAP1, CCAR2, DCP2, PRPF6, PANK3, PPP1CC, SHQ1, SAE1, RPS7, RPUSD4, ZC3H3, ATP5F1B, CHD8, HEXIM1, FLCN, COQ4, ZNF574, SPOP, PDXK, BCS1L, NUP160, TADA3, BRCA1, RPL8, SLC3A2, POLR3K, PAFAH1B1, MASTL, BUD23, ZBTB35, RBM5, TRAPPC9, TBCD, IARS2, STAC2, CAB39, TNPO3, NAA10, NAT10, BRD1, SNRNP35, BCL2, MRPL52, MED27, BLTP2, METTL3, PRPF8, CMIP, SCAF11, BUB3, USP37, RPL4, LARS1, EIF3F, DLST, MRPS15, NSMCE1, MYB, KIF15, SLC31A1, COPS4, WDR74, ALG14, PSMC5, DNAJC9, MTHFD1L, RRM1, CYC1, ACTR8, DCTN2, CNOT9, TRMT5, VPS45, GTF2H4, RAD51, GID8, ALDOA, CCNH, CCT2, CDIPT, TTI1, NHP2, POLR2J, RPL7A, IMP4, NOL10, EXOSC9, ATR, ATP1A1, RIOK2, AGO2, RBM10, RPS16, TUFM, PAF1, CFL1, BUD13, USP5, DTYMK, ZWINT, NDUFB8, NUP188, RCL1, CHAMP1, DDX10, FBXW11, UBE2K, PPP2R2A, SLC7A6OS, PRELID1, SRCAP, HMGB1, THOC2, AARS1, CHMP1B, STRIP1, DPH1, DAD1, RTCB, FUBP1, MAF1, MICOS13, DCAF15, NCAPH, ZNF335, PMPCA, MRPL12, PRIM1, CYCS, RACK1, MAD2L1BP, ARID1A, TUBGCP6, ANKRD52, RFC4, MTFMT, PABPN1, NOL11, OSBP, IPO9, RBPJ, TSLIG1, CLPX, DOLK, CEP85, EEF1A1, PTCD3, FNTB, RARS2, VMA21, UBAP1, WDR46, WIPI2, RPL24, GPS1, SMARCC1, TGS1, NOL7, HAUS4, EGLN2, GET1, NPLOC4, PSMD1, RPP40, HAP1, UROD, SUGT1, MRPS16, KTI12, SLTM, WDR55, RCOR1, HAUS5, PTAR1, MTHFD1, PPIB, POLG2, NDUFS2, SRSF10, MECR, DHX15, SRFBP1, RPS3, RPLP0, KIF18A, DIAPH1, COX15, MRPL42, PABIR1, DCTN3, NSA2, COG4, COQ6, METTL17, SPOUT1, HSCB, RPAP1, KAT5, MARCHF5, NUP214, TOP1MT, RPL37A, COX11, CCDC33, GPN1, TIGD3, RBM25, DDX41, RPS4X, MRPL51, MRPL33, POLR3E, SHARPIN, TAF5L, ABL1, PREB, CHMP4B, VPS33A, KLF16, PES1, TMEM147, TIMM29, MIMS1, ISCA1, CNTROB, TADA2B, NUF2, MRPL48, EFTUD2, DDX28, DARS2, SRSF1, RAD51D, UQCC2, GINS3, TRAPPC1, NUP62, KRAS, NOP53, HINFP, CEBPD, SMC6, SPC25, TBCE, PSMA1, MRPS34, NOP14, SAP30BP, ZNG1E, PDE4DIP, MED19, NEDD8, NDUFAF1, PLK4, THAP1, STN1, HSD17B12, DDI2, ZMYND8, RPS23, AMHR2, NAPA, NOL8, ECD, CTDSPL2, KNTC1, UBA2, DNAJC17, EIF4A1, MRPL34, PRPF31, THOC1, CHD4, PRPF19, RPN1, SMG1, COX5B, XRN2, PSMB5, EXOC2, INTS7, LUC7L2, SNU13, PMF1, METAP1, DDX21, ERCC2, XPO5, LRR1, VMP1, TKT, ACIN1, LIN54, DHX38, RBM17, CSE1L, PSTK, PET117, PPA1, ATPAF2, NFATC2IP, WDR12, SEC16A, CDAN1, MRPL44, SMC2, RNF31, GATA2, CBFB, PPCS, RPL29, RPL23, RRP9, GLRX5, GEMIN5, STK11, UTP25, PDSS2, TICRR, CLK3, F8A1, IDH3A, PSMG4, PSMA6, LMO2, TEDC2, PPAN, GUK1, TAF8, DAXX, DHDDS, KDSR, NRBP2, DNLZ, ADSS2, VPS18, PSME3, HSPE1, NIPBL, SBNO1, MRPS18C, PGAM1, TRMT6, IPO13, RNASEH2A, GLMN, ACTR2, DDX54, F8A3, MRPL21, NELFCD, ALAD, CWC25, EIF5B, CENPE, CPSF4, ALAS1, WDR1, TXNL4A, GPN3, BPTF, TPI1, SPANXA1, UQCRC2, RPL31, CIAO2A, RPL13, RBBP5, PPP2R1A, FDX2, EIF3D, SULT1A3, PTPA, ZPR1, RAD51B, SAMM50, UTP20, WDR62, COMMD5, CSNK1A1, RRM2, GFER, NIP7, NGDN, KPNA2, PPCDC, MRPS27, SPAG7, DHX9, EXTL1, HROB, BYSL, SEC13, POLG, METTL14, NMNAT1, ATL2, DIDO1, RNF214, RFWD3, CPSF2, HUS1, COMMD4, CDC123, ITPK1, PPAT, NUBP1, WDR25, POLR2J3, MRPS26, PEX5, VCPIP1, PITRM1, CHKA, UQCRB, GIGYF2, EIF6, EXOSC6, MSTO1, GSS, MRPL24, ABT1, RPS14, CBLL1, UMPS, CINP, COPZ1, RPSA, VARS2, FEN1, EIF1AD, CCNA2, MTCH2, HAPSTR1, ZC3H4, DIMT1, DNTTIP2, LSM3, ISCU, HMGCR, ISG20L2, MRPL10, EIF2B2, IMPDH2, OXSM, QRSL1, BAG6, GNL2, GET4, AFG3L2, ING5, UBA3, UTP11, SMC3, NOC2L, RARA, ERH, ETV6, COPG1, DPY30, LETM1, GTF2H2C, DHODH, TXN2, ZSWIM8, RPL14, MRPL45, TRAIP, ETF1, TELO2, THAP12, KANSL1, MTG2, GTF3C2, NCOA2, NAF1, FLII, VIRMA, PRMT2IP, GTF2H3, RPL5, UBTF, AURKA, CDK1, CEP192, SNRNP48, POU2F1, SPAG5, ATP5F1A, PWP2, RBX1, CYP11A1, NUDC, GMPPB, MDN1, CALR, SEPHS2, MRPL53, MED8, FPGS, ATP6V0B, HNRNPU, PFDN2, MRPL38, PPP2CA, SLC25A32, BRD8, PRELID3B, TUBA1B, MALSU1, LSM2, SFPQ, NUP43, CCNT1, SSU72, NUP85, MED1, MRPL3, GBF1, UTP23, UTP6, ZC3H13, AFG2A, POLR1C, GFI1, SMARCA4, MRPS12, RTF2, WDR3, KARS1, ATP6V1A, COPS5, FARSB, SYVN1, RBM14, MBNL1, TRNAU1AP, NARS1, EZH2, CHD5, DDX20, ZNHIT2, ENY2, KRTAP4-8, ATG9A, NKAP, CEP57, MIPEP, SRSF7, DYNC1H1, COX6B1, NOL12, RTEL1, U2AF2, BRIX1, SACM1L, LIPT2, POLA2, CDK12, SAMD4B, SPIDR, BECN1, ERCC3, MOCS3, COPA, VMA12, FCGR1A, PIK3C3, NCOR2, MRPS2, SDHAF4, MAK16, TPR, DKC1, YARS2, CLEC18C, RRAGA, SNRNP27, YARS1, VPS25, MIOS, PYROXD1, YJU2, INO80E, PSMC3, PAXBP1, TENT4B, RPLP2, KCMF1, METTL16, PSMC2, UQCRFS1, CKAP5, TIMM23, TP53TG3, PRPF39, RPL36, IPO11, CLTC, TUBE1, TOMM70, EEF2, REV3L, USPL1, RPA1, HNRNPK, PEX10, POLR1F, IRF2BP1, FASTKD5, RPS8, VPS52, TPX2, ANAPC5, MRPL15, FANCF, H3C13, ATP6V1B2, CPSF1, GET3, EIF3G, MMS22L, LENG8, SUPT5H, ATP6V0C, SLC6A17, SYF2, ISCA2, ATP5MF-PTCD1, HGS, THG1L, RPS13, RPL38, EIF3CL, XAGE1B, POLR1B, ADSL, MIS18BP1, POLR2I, TAF15, PKMYT1, POLR1H, MDC1, CHD7, RPS29, UFD1, TSR2, AURKB, ACTB, PPIL2, NUDCD3, KIF11, DDX27, FOXRED1, SNRNP200, MATR3, PALB2, CDK13, OGA, WARS2, TPT1, DCTN5, EEF1G, LCMT1, GPI, TOMM40, RPS17, INTS1, CCT6A, UQCRH, CSNK2B, CFAP20, DIS3, HYOU1, PNKP, ALYREF, POLR2H, RFK, EIF2B3, SRM, RPL15, TMED2, RPA3, ASH2L, PPP1R2, TRIR, IMP3, PAICS, CEBPA, PPA2, EIF2B4, GAK, FANCI, UBE4B, MRPL9, H2AC18, PSMB6, SLC35B1, RPL13A, LIN9, ELP1, EIF5AL1, TSEN34, SLC25A1, STRAP, PFDN6, TMX2, ERAL1, ZFP36L2, SPC24, THOC5, PRC1, DHX8, ATIC, NUP88, PAM16, SEPSECS, SF3A1, STRN, WDR7, MYC, PSMD3, MAGED4B, NUDT21, DDX1, GOLGA6L9, PSMC4, UNC45A, RCC1, SNRPA, THAP4, FAU, RBM28, SNAPC5, MVD, PHB1, EP300, TOMM20, GFM1, PDCL, GNB1L, DDX18, CLSPN, ABCE1, ENO1, HSPA5, ZBED2, MEPCE, KRR1, DAP3, ACAD9, NDC80, SMC5, H4C14, RPL23A, DGCR8, SRSF2, GCLC, TONSL, ZCCHC14, KRI1, NR2C2AP, NMD3, TOP1, SRD5A3, EIF3J, LIG1, AKIRIN2, DDX23, DCTN4, REXO2, CTC1, SREBF1, SUDS3, DSCC1, PPRC1, LSM7, DDX49, COG3, NOP2, POLD3, HSPD1, NRF1, SLC28A1, APEX2, LSM12, SUV39H1, PPP1R35, AIRIM, UQCRC1, RPL19, NSF, ECT2, DPH3, EIF2S2, MRPL20, PRPF38B, KPNA4, WDR83, ORC6, DDX47, RABGGTB, DDB1, ATAD5, CARS2, GTPBP4, SOS1, CWF19L2, MRPL14, MCM9, PI4KB, ALDH18A1, KDM8, NDUFAF3, DHX36, NCAPG, COPE, TSPAN31, FARSA, EEFSEC, CPSF7, PELP1, RRS1, RAMAC, SPANXA2, GRWD1, THOC3, PTPMT1, BTAF1, ANKRD11, SCAP, PPP6C, RANBP3, IREB2, SPI1, E4F1, PGK1, BMS1, KDM4A, POTEH, ESS2, KMT2D, EXOSC2, BUB1B, NOL6, KIF20A, WBP4, WARS1, SRP54, SNRPF, CENATAC, SAP18, MRPS25, MRPL37, NPAT, FAAP20, CENPM, HNRNPC, NOP56, ARPC4, VPS51, CIAO3, RRP15, MCM6, PISD, ZEB2, KMT2A, SSBP4, SLC38A5, MAGOH, POLR2J2, CDC16, BANF1, GEMIN4, SNAPC3, POP4, PPP1CA, TFIP11, MRPS7, CHORDC1, YY1, NDUFV1, ETAA1, EXOSC10, SCD, HSPA14, TAMM41, H2AC19, ARHGAP1, ANAPC2, NOB1, FIS1, RBBP8, ZFC3H1, MTOR, TBC1D3G, MRPS11, MRPS6, RBM14-RBM4, HARS1, TEFM, PLK1, PTPN23, EXOC1, RHOA, DHX16, SMARCA5, GGPS1, RFC2, CARS1, MMGT1, PMPCB, SPTLC1, COPB2, NCAPD2, SOD2, RNGTT, HAUS8, ILF2, INTS13, FIP1L1, DDOST, NDUFB10, IARS1, SDHB, COX10, BICD2, RNF168, COPB1, HMBS, RPS27A, SURF1, VPS72, RAB6C, PSMD14, GABPB1, CCDC86, MTPAP, PEX12, CDC23, FDXR, DOHH, SNUPN, SIK2, TAF10, SEC61A1, UTP3, PSMD6, CIAO1, CAPZB, MCMBP, RAE1, VARS1, RNPC3, TUBGCP5, PCBP2, SARS2, GAPDH, EXTL3, RGPD6, UBA1, PCM1, NPIPB5, H2AC14, TFRC, POP1, SF3B4, COQ3, SKA3, CDX2, TBC1D3F, BORA, SRF, NUP155, RPL30, GOLGA6L1, RAD51C, PPIP5K2, MYBBP1A, SARNP, URB2, KANSL3, PELO, HELQ, TARS2, DDX42, RRP1, PDCD11, EIF3C, TTC27, DDX39B, VMA22, PSMD11, EMC7, GTF2E1, PTCD1, ZBTB45, EXOSC4, MRPL41, PEX3, ACTR3, TOP2A, LAS1L, TRAPPC4, PSMD4, CASC3, RRN3, PMVK, VPS28, SF3A3, CT45A2, RPS9, FAM50A, GINS1, LIG3, IPPK, SF1, HJURP, ACTR5, EED, NUS1, INO80, CTU2, COA5, TXN, TRAPPC5, SMN1, MAU2, RPL27A, PPP6R3, ZNG1F, CIAO2B, USP36, SF3B5, B3GNT2, TRIP4, WDHD1, CDC50A, TSFM, ZFP36, THOC7, EARS2, SRRM1, NAMPT, KAT7, NXF1, RMP64, GNL3L, ACBD4, ATP6V1G1, PSMB3, HYPK, CLP1, GART, HDAC3, RPL7, MRPS24, SERF1B, MED30, TIPRL, NOC4L, BUD31, TACC3, MRPS21, H2AC21, MMS19, GFM2, POLR3D, MRPS18A, MED17, SMG7, RABGGTA, DNM1L, MRPL11, AATF, UBR4, SMG9, SAMSN1, TIMM13, ERG, MRM2, ELL, RPS21, FKBPL, MRPL28, SUPT6H, PRPF4, SIN3A, CEMIP, MCM4, SMARCE1, ACTL6A, SPRTN, HSD17B10, ANAPC11, HAUS2, APRT, CENPW, AK6, CCT4, PSMD7, RUNX1, OSGEP, NSMCE4A, LMAN1L, DDX6, ARCN1, GTF2H2, SMG6, SF3A2, SMC4, LRWD1, MRPL17, EIF4G2, EIF4G1, RNASEH2B, RPL17, HEATR1, MVK, IMMT, RAD17, YME1L1, MRPL35, RPS15, SMARCAL1, PFAS, PPAN-P2RY11, RACGAP1, CUL3, XRCC5, PSMD2, SMC1A, TBCC, MCM3, ESPL1, MRPL43, COASY, NAA35, FANCM, XPO1, EBNA1BP2, OAZ1, PGM3, ATF4, RPL3, INTS11, NAA50, AK2, RBM18, RPRD1B, POLR2B, YKT6, MORF4L1, GRPEL1, SELENOI, IPO7, TRMT1, SNRPD3, NVL, KANSL2, TEDC1, EXOSC8, RFC1, C19orf53, RCC1L, NUP93, RFT1, KPNB1, SDHA, PHB2, C1QBP, ATP5F1D, TRUB2, BIRC5, SULT1A4, MTG1, WDR24, KAT2A, CREB3, MRPS22, INTS3, CARNMT1, GAR1, RIOK1, CLPB, PNISR, ELAC2, POLR2F, MCRS1, GTPBP8, MED12, CAD, DBR1, ACTR1A, H2BC21, EXOSC7, CHD1, TUBD1, MCM3AP, SLC7A11, SLC25A3, H2BC18, UBE2M, TP53TG3B, ATP5PO
